Gene lists read by software from the paper's tables and supplementary files (Rummagene). Names were converted to human gene symbols, whatever the organism studied; row order is not kept.

Genes (39): PTAFR, AMOTL2, CDK3, SMG9, CABLES2, AURKA, FASN, TRIM23, ITSN1, HIP1, CCNB1, EPN1, AP2B1, PCK1, RFC4, NPM1, BUB1, CDK1, MGA, ARAF, RFC5, CEBPB, TOP1, TASOR2, DKC1, COPS6, ATXN1, YY1, UBC, DTL, TRIP6, SCAMP1, YWHAB, SNRNP200, UBXN1, CKS1B, SNRPD2, INSR, SMAD2
Column: fsoa-04-278.nxml-Table_1-NumUndE
Caption: top ten hub genes derived from interpretation of each PPI network are listed in **Table 1**  Top 10 hub genes identified from analysis of each protein–protein interaction networkCBX3EXOSC3EEF1E1HELLSHSPE1RPP40POLR1BDIMT1EXOSC8NPM1SLC35D1ZNF713MBTPS2SYKPXMP4DYNLRB1TMEM189RALGAPBARFGAP1ZNF687CABLES2PCK1MGACDK3EPN1HIP1ITSN1PTAFRFASNTRIM23SCAMP1SMG9FAM208BSNX2PTPRKCREB1AFAP1L1RUNX1

Genes (39): DKC1, ARRB1, HIP1, CCNB1, ESR1, YY1, ATXN1, COPS6, INSR, SCAMP1, SMG9, ARAF, SNRPD2, CEBPB, GART, SMAD2, CDC25C, E2F2, ITSN1, TASOR2, NPM1, YWHAB, TRIP6, CDK3, AP2B1, KIF11, EXOSC3, RYBP, AMOTL2, TOP1, SNRNP200, CKS1B, FASN, UBC, UBXN1, BUB1, TRIM23, CDK1, AURKA
Column: fsoa-04-278.nxml-Table_1-D

Genes (38): CDK3, EIF6, BCCIP, PALB2, NPM1, GNL3, SMAD2, TRIP6, MED23, CEBPB, TPX2, AURKA, AMOTL2, YWHAB, AP2B1, CSE1L, UBXN1, FASN, TRIM23, ESR1, DKC1, FAM193B, ARRB1, ATXN1, TASOR2, NOP58, CDK1, EIF4E2, SNRNP200, CCNB1, KPNA2, HIP1, MAP4, YY1, DNAJB12, INSR, E2F2, UBC
Column: fsoa-04-278.nxml-Table_1-BetCen

Genes (37): TPX2, TRIP6, ATXN1, TLK2, TRIM23, NIFK, CTNNBL1, CEBPG, NUP37, CENPE, HERC5, SMAD2, CASK, SCAMP1, ESR1, YY1, ARRB1, AP2B1, ITSN1, SMG9, SPC25, NUP107, SKP2, NUP160, UBXN1, TASOR2, RYBP, ATXN3, E2F2, EPN1, CKS2, NCOA6, HIP1, INSR, CEBPB, DTL, PDHA1
Column: fsoa-04-278.nxml-Table_1-CluCoe

Genes (40): TRIM23, ARHGEF12, TGFB1, AURKA, EIF4E2, ANKRD28, NUP37, PPARD, CEBPB, SNRNP200, CASK, TAF9, YY1, SF3B6, NUP107, UBC, NUF2, INTS10, AKT2, ARAF, MAD2L1, HIP1, UBXN1, CD44, ITGB8, MED23, CCDC25, NUP160, MAP4, PHLDA3, TNFAIP3, CDC25C, INTS9, DMRT3, NCAPG2, SMC2, ARHGEF2, PALB2, ESR1, YWHAB
Column: fsoa-04-278.nxml-Table_1-CloCen

Genes (40): AFAP1L1, AURKA, KIF20B, CDK3, INSR, PTPRK, ARAF, CBX3, YY1, SORBS1, HELLS, SCAMP1, FASN, AP2B1, EEF1E1, CREB1, PCK1, WIF1, PTAFR, EIF4E2, TOP1, CDC25C, HIP1, SNRNP200, ATXN1, ESR1, EPN1, PPAT, TNRC6B, KLHL29, DIMT1, ITSN1, YWHAB, RUNX1, RPP40, CABLES2, POLR1B, SNX2, EXOSC3, PAICS
Column: fsoa-04-278.nxml-Table_1-E

Genes (40): CDC25C, NUDCD1, PIGU, CPSF3, RCC1L, RUNX1, HIVEP1, TRIP6, CEP55, PAK1, FAM193B, IRS1, PROCR, G2E3, JAG1, PTTG1, SLC25A23, ITSN1, RPS12, KIF20B, YY1, PUM1, PTAFR, HIP1, AURKA, TRERF1, EPN1, AKT2, ZNF687, NUP107, AP2B1, FBXO5, LRSAM1, DUSP1, LDB1, TOP2A, DNAJC5, SCAMP1, DDX21, TNRC6B
Column: fsoa-04-278.nxml-Table_1-NeiCon

Genes (38): NUP160, HIVEP1, FAM193B, PDHA1, CEBPG, INSR, CDK3, TASOR2, TRIM23, SORBS1, ESR1, NUP107, AAR2, NIFK, SKP2, CDK1, TPX2, DTL, AP2B1, SPC25, MAPRE1, YY1, E2F2, MED23, TLK2, HIP1, ITSN1, NUP37, CENPE, SMAD2, FASN, ATXN1, RYBP, MAP4, ZFP36L2, PARD6B, TRIP6, NUF2
Column: fsoa-04-278.nxml-Table_1-TopCoe

Genes (38): CBX3, PEDS1, SYK, MBTPS2, NPM1, EPN1, SCAMP1, POLR1B, CABLES2, PXMP4, SMG9, CREB1, CDK3, HSPE1, SNX2, DIMT1, ITSN1, EEF1E1, EXOSC3, RUNX1, RALGAPB, HELLS, FASN, HIP1, DYNLRB1, RPP40, AFAP1L1, SLC35D1, PTPRK, ARFGAP1, PCK1, TASOR2, EXOSC8, TRIM23, ZNF687, PTAFR, MGA, ZNF713
Column: fsoa-04-278.nxml-Table_1-Avg_ShoPat

Paper: PMC5859335
